Paper: PMC7782707 (part 6 of 9)
Source: Rummagene, which extracts columns of genes from supplementary tables. Genes are given as human symbols even where the study used another organism, and not in the table's order.

Column: 41467_2020_20358_MOESM9_ESM.xlsx-TC-upregulated-gene
Caption: of DEGs were detected in each cell type (Supplementary Fig. 3a and Supplementary Data **6**)  Supplementary Data 6
Genes (1663): HSPG2, FLYWCH1, MGP, STK32C, CHP1, RSAD1, CNTN1, BLVRA, KITLG, PIR, KCNN3, HSBP1, MYO1D, C1GALT1C1, BMERB1, OLFM1, SMPD1, LZTS2, RNF185, NPC2, CALHM2, LURAP1L, LGALS3BP, HOXD11, PODXL, FAM171B, COL5A3, PMM1, PRRX1, EHD2, PTGFRN, CAVIN1, CROT, SYT1, AMOTL2, SESTD1, HEXA, SGCE, PLEKHA5, PLOD2, H6PD, CXCL14, AK4, FKBP7, TM2D3, TMEM216, FCGR2A, SNAI2, PPL, TMEM176B, LEPROT, CC2D2A, LMCD1, SORBS3, MFAP2, SEC14L2, P4HA3, ITGA11, EPHX1, PLPP1, ADGRD1, C1QB, CACHD1, MANBAL, LAMA4, RARRES2, CLPTM1, DDR2, MARVELD1, IDH1, SERPINE1, ETFRF1, PHLDA1, CDC42EP4, GLUL, PLXDC2, GSTM3, REEP6, CCN1, BMPR1A, C16orf95, MRPS14, SLC25A42, HSD3B7, WDFY3, TRIM29, MYOC, RPP21, INHBA, DDAH2, IL13RA2, UBQLN2, CLEC3B, CBR3, CNPY4, TMEM179B, IL1B, TMEM200B, H1-0, HYI, KIF13A, NENF, HBA1, PABPC4L, TMEM176A, DMKN, TUBB2B, WHRN, FZD1, LTBP2, TRIP10, PGAP4, LILRB5, LPAR1, ACTA2, SLC19A2, ITIH5, CDH13, HAS1, HEBP1, ALDH3A1, CD302, MS4A6A, HSD17B11, UGDH, KRTDAP, CDK4, ANXA5, TRNAU1AP, ACTG2, S1PR2, GPM6B, TNS3, MRC2, PIGC, MOXD1, SPTSSA, PTGR1, ACYP2, PTPRN2, LEPR, LIF, NTN4, TCF4, PRTFDC1, RADIL, ESD, NDRG2, MFGE8, SMTN, CD40, APOE, TAX1BP3, DKK1, MIPOL1, NXN, SNUPN, DKK3, PXDC1, PTX3, BHLHE41, TSPYL1, OMG, PPP2R1A, MMP14, P4HA2, CXCL3, GRIA3, PCSK1N, SHC1, PEX10, TMEM143, EMCN, FMNL2, LAMC1, IGFBP6, MEX3B, YPEL4, DLC1, FARSB, RARRES1, NECTIN3, ARSI, TMEM185A, GPR137B, CD68, SLC25A4, HTRA1, TCEA3, SPATA24, LOXL2, DAPL1, KRT6A, ORAI3, GPAA1, HSPB2, EFEMP1, PKD1, ALDH7A1, TRIP6, PTPN12, HSPB8, CLN6, CD36, MPZL1, GPR34, PPP2CB, GOLIM4, LRP1, SRGAP1, SUMF1, MKKS, GUCY1A2, NBL1, TCEAL4, HRH1, SAV1, GLT8D2, RGMA, MORN4, ANG, SCARA5, IL17RC, PRSS12, TMED1, TSPAN4, PTPRK, VSIG4, C1QA, NECTIN2, MITF, CIMAP1B, TMEM38B, EPOR, SLC43A3, RING1, CD69, PAPSS2, CISH, SMIM1, ZNF771, TSPAN9, GFPT2, MEDAG, FSTL3, RUFY3, SPRYD7, TGM2, RASGEF1B, FAM193B, TNFRSF12A, IL17A, FOXO4, CLDND2, THBS4, P3H4, FAM20A, PCYOX1, CD70, COL8A1, ADAMTSL3, IGFBP5, THRB, CD81, VIM, INTU, DZIP1, CFAP20, CKS1B, ASS1, BLVRB, LYPD3, CIBAR1, EPB41L2, TP53I3, RHOBTB3, MEIS2, CLIC4, LYPLAL1, WDR83, MTA3, ATP9A, COL17A1, PDLIM1, CAPG, MAMDC2, KRT19, RGS4, RSPO1, MALSU1, APOBR, COL5A1, HIBCH, MTMR11, RNF175, CCL26, COL4A4, LUM, STK3, BACE1, FN3KRP, TMEM109, CLIP3, FILIP1L, RRAGA, CRTAP, FNIP2, SIX1, DES, CCL3L3, PRCP, ITGB1BP1, ETV1, COPZ2, COLEC12, TUBA1B, FBXO17, MLF1, ECM1, RBP7, ZFP36L2, WLS, FAM3C, PLAC9, GPX4, C1QTNF4, NUPR1, GNG4, FAM110B, SDR39U1, MBOAT1, GXYLT2, SPON2, ARMCX1, TWIST1, PLP1, ZSCAN18, PSD3, OAF, HES1, RTL8C, SPAG16, SH3D19, SYNGR1, SH3PXD2A, PACSIN3, TPBG, TOM1L2, LTBP4, ANTXR1, VSNL1, NAB2, PGF, MMP2, ILK, JAZF1, F3, ZNF32, MGST1, TUBA1A, VCAN, GAS7, KLF4, PJA1, TBC1D10A, ADGRA3, MID1IP1, EMP2, SCN7A, MPEG1, PRLR, TRIM9, TP53I13, RNF150, COL3A1, UST, SDC1, CFH, TGFBR3L, PAK1IP1, COX4I2, ALG12, ATP10A, HSPB7, TGFB1I1, KRT18, CDH19, LOXL4, WNT2B, CBY1, MAPK7, YES1, TMEM91, FAM184B, MDK, BMP1, ANGPTL4, VAT1, ATP1B1, OLFML2A, NOL4L, CCL3L1, PLCD3, HIBADH, C2orf68, SLC39A1, ZNF503, ARFIP2, MRAS, MSRB3, TACSTD2, LYVE1, GORASP2, GAS1, SPRR3, TNFAIP6, CLMP, DPCD, BMP4, C5AR1, PDGFRB, SERPINF1, MAP1A, SNX14, TMEM60, MPZL3, CXCL12, IFT38, GPR153, FUCA2, CRYZL1, KLK11, KCNK1, CTHRC1, AGRN, CAMK2N1, STXBP6, ATRAID, S100A9, TRHDE, PINK1, NRP1, GLT8D1, NUDCD1, UQCRC1, CCDC73, CD151, WBP2, ZNF358, MAP1LC3A, COL14A1, S100A6, ACHE, KLF8, XG, HIGD1B, C2orf76, SERPINH1, OLFML2B, CES1, SIAH1, RAB23, CHPT1, CDC42EP1, COX7A1, CDC42BPA, GPX8, SMAD5, TRIM47, BCAR1, THBS3, SULT1C4, LHFPL2, NFKBIL1, CTNND1, AAMDC, PLD3, PROS1, PEX5, CSTB, ABHD12, SNX27, KRT5, CD34, PDLIM3, TIMP1, ZBED2, KRT1, APCDD1, LOXL1, SSPN, THSD4, OSR1, AKR1C1, ADAMTS5, SERPING1, ADAMTSL4, MMRN1, BNC2, LGMN, RTN4, SFRP1, C19orf33, PRAF2, KLRK1, KCTD6, SPRY2, ZNF626, LDB2, HNMT, SLC25A37, ISLR, PSMB5, ARL2, TPM1, FAM229B, AGTR1, MTX2, PDGFRL, CSRP2, BAG2, EPB41L3, CDK2, NCKAP1, SSC5D, HBB, FXYD3, AHNAK2, TAPBPL, AKAP19, HMCN1, HAUS5, ALDH1A1, HTR2A, DHRS3, R3HCC1, SP5, RAC1, CRLF1, ALG2, NGF, BICC1, SLC38A10, PEA15, HYAL2, IL34, SPART, EML1, FAM167B, FMOD, SLC16A9, IFIT1, CD226, CREB5, SNURF, MLF2, TNF, RORB, ACVR2A, PIP4P2, FNTA, DEDD, ISL1, C1orf21, MYC, ABCA9, MAPK10, ESR2, FXYD1, DST, GPC4, TMBIM1, FGFR1, DPYSL2, STEAP1, KANK1, CFD, ACSL6, TGFB2, SLPI, NEIL1, ANGPTL2, KDELR1, TMEM47, CERS4, IFNGR2, PTPRF, TUBB2A, MS4A7, RSPO3, RFC5, GRINA, MYLK, FSTL1, RCN3, FKBP10, BEX3, ZCCHC24, COL4A1, ZBED11, CILP, VGLL3, GDF15, TNNT3, WNT16, ADGRL3, CREG1, EMP3, GINM1, IFTAP, PAGE5, EEIG2, HGF, KAT5, HYCC1, TFPI, ARHGEF25, PGRMC1, AIF1, GRAP2, RCBTB2, ZNF599, PLTP, RBFOX2, CTSF, NOTCH3, MAFB, NINJ2, FREM1, LAMP2, DDIT4L, FBLN2, PLEC, HSD17B14, MSX1, GGT5, EOLA2, TAF6, ZNF704, CRABP2, TOB1, PGM5, MXRA5, PLP2, AKR1C3, TUBB, SOD2, RNASE1, C1R, TCEAL9, RTN3, ACSS3, PTHLH, ENO2, CRTC2, WDR6, MT-CO3, GUCY1A1, TMCC3, PTGER3, SNX7, PTMS, SERF1A, CCDC51, ARMCX2, SHISA4, FUZ, EXT2, IFITM3, UNC5B, TGFBI, SYCE1L, OS9, SLC16A5, AIF1L, SPSB1, COMP, PDGFD, LRRN3, SGK1, STT3A, SPATA6, NID1, ZNF875, TMEM98, C14orf132, NFYC, DEGS1, FN1, CAMK1, TM2D2, CSF2, UNC5C, ZNF385D, PCOLCE2, CTSK, TMEM100, BGN, CALD1, TCEAL1, ASCL2, SLC25A43, FAM13C, SERTM1, TSPAN3, RNF130, DENND2A, KHDRBS3, CYB5R3, ADAP2, RNASE4, LGALS3, CLU, C5orf15, ADGRA2, PRXL2A, GIGYF1, STXBP1, PCOLCE, ABL2, PHGDH, DTD2, PFN2, TEAD2, PXN, CYP27A1, EDIL3, SERGEF, PLSCR4, LAMC3, CD276, KCNS3, BDKRB1, RND3, YJEFN3, SPSB2, CHST14, KCTD1, PLEKHH2, RAB31, IL15RA, NFIB, TUBA1C, COL1A2, CRYAB, COL16A1, TPRA1, MTERF3, BST1, PRKD1, EPS8, PEG10, ANKRD35, YAP1, RIPOR1, ANGPTL1, SPRR1A, GLI3, NYNRIN, SCARB2, RCN1, ZNF80, AQP1, S100A10, TMEM106C, ADAMTSL5, C1QTNF2, GRN, SLC40A1, SDC2, CD14, TNS2, NDRG3, BOC, FAIM2, PLVAP, BCAT2, ROR1, NLRP3, MYL6B, PHYHD1, CRYZ, ATP6V0A1, CARD19, ABHD4, AK3, IL33, GEM, REPIN1, HCCS, EFHD1, PAPPA, CDKN2C, EMILIN2, SELENOM, NNMT, NFIA, LAMP5, GTF2IRD1, SPINT1, GUCY1B1, TNXB, CST3, FTL, GNG12, FGFBP3, NOVA1, RAMP1, SPR, ANXA4, NDN, A2M, TMEM204, NR2F2, UCHL1, SORBS2, CBX6, MBOAT2, DPH7, UQCC3, KLF5, UBE2Q2, DIRAS3, TPPP3, TTC32, MUC12, COL6A1, KRT14, TRIOBP, OGN, RTL8A, LY6D, AKR1C2, PLPP3, CDH6, GSTA4, VSIG10, AR, LRFN5, FXYD2, APOD, CHRDL2, LCA5, IL18, TXNDC5, ARF3, GOLM1, GATA2, FAXDC2, PHLDB1, CDKN1C, PNMA1, TP53AIP1, C8orf88, IL22, GFER, NFIX, CLDN5, PARVA, DSE, AKT1S1, RAB5B, TCTN1, TIMP3, TFF3, POSTN, SMPDL3A, RPS26, MMP23B, CTSO, MFAP4, LOX, GAS6, KRT13, EMX2, EXOSC4, MAP3K20, TNC, ATL1, C16orf54, CDC42EP5, PGR, FHL1, DAB2, FXN, IGF2, MLPH, EMP1, TNFRSF1A, SPARC, CROCC, NQO2, GAS2L1, AGPAT1, LRRN4CL, RETN, CTSZ, ROGDI, BOK, CYTL1, MTRFR, PFKM, BBIP1, FCHO2, LRRC32, MAP1B, NPDC1, CLEC10A, CTSL, FRMD6, GSN, PI16, CD59, PTPN21, ENPP1, PLBD1, ANKRD65, MYOM2, DPYSL3, PHLDA2, TGFB3, DNM1, C1orf198, PTGER2, KDELR3, GATM, TMEM128, KCNE4, AOX1, ZNF670, HAGHL, SAMD4A, PDE1A, ZNF423, SYNPO2, CGNL1, DYRK4, CNRIP1, EVA1B, BTBD3, PYGL, PKIG, NSDHL, CKAP4, MTARC2, PFKL, RECK, MARCO, TMOD1, ASMTL, CUTC, SIGMAR1, TCIM, NFASC, S100A16, CAV1, WT1, CCDC102B, OSM, LYRM9, GGH, NBPF1, IFFO1, HSPB6, HBA2, G0S2, AMPH, SMARCA1, CHRDL1, PLS3, FAM107A, ZNF623, MRGPRF, BDKRB2, RPRM, NFIC, LCAT, GTPBP3, TMEM119, SNCA, ELN, COL21A1, COXFA4L2, GNA11, SCPEP1, FCHSD1, ABCA8, CSF3, FGFBP1, SLIT2, ARL1, PROCR, SPRY1, ABCA6, ZFYVE19, TCF21, ESR1, PCBD1, ECM2, REXO2, DIXDC1, MRPL39, RNF146, ITM2B, MAFG, TEAD1, CITED2, PER2, SDC4, EMILIN1, MPZ, CD9, PLEKHA4, B3GALNT1, SEMA3C, FBXO3, C2CD4D, GPC6, JAM3, PLAUR, ATPAF2, WWC2, TFAP2C, HSD17B13, WIPI1, LIN7B, PCP4, GABRE, ITGAV, FAM180A, MXRA8, THBS1, IFT22, GLI4, FABP3, CCL19, PCDH10, SPARCL1, C2, SCARA3, RARG, DPT, UBTD2, BEND5, LMBRD1, MAP7D1, FLCN, MAP3K11, SLC2A14, LAMP1, PRRG3, PIGT, CHID1, RASSF1, OLFML1, TLR2, SEMA5A, CKB, AMDHD2, CNN1, CYB5A, ACTC1, HPSE2, LDAF1, DTX3, S100A8, KCTD3, EFEMP2, CYGB, TIPE3, CEP126, NPTN, USP2, EDNRB, ANO1, SIRT3, CPXM1, FGD4, IL2, RTL8B, PDLIM7, FCGR2B, LTBP1, GPC1, QSOX1, CAVIN3, TTLL7, TCN2, THY1, STX3, GFRA1, STMN3, SFRP4, ADAM33, CYBRD1, COL6A2, UBXN11, COL6A3, MYH10, CCL4, NKX3-1, DYNLT3, NEXN, DCLK1, COMT, EDNRA, ACVRL1, TEF, RALB, TSLP, LGALS1, PCGF2, GJC1, IFI27, STAB1, ACAT1, PRELP, ANXA2, TIPE2, AOC3, FGF7, TMEM80, PTGIS, MPDZ, PNPLA2, SPRR1B, CXCL8, C1QTNF3, CPT1C, OAZ2, ARRB2, INSR, SCRN1, SLIT3, MARCKS, SGMS2, MAGEF1, TRPM4, GRHPR, IL20RA, TCEAL3, PODN, GPNMB, SRPX, FOSL1, CSRP1, CSF1R, ZFP36L1, ART5, FAM162A, VCL, FCGRT, CXCR6, SPOCK1, DYRK3, RHCG, S100A4, MRPS23, TSEN34, MATN2, EVI5, ARL3, PRDX4, HSPA12B, CERCAM, LMNA, CAVIN2, GREM1, C4orf46, NXPH3, ALDH1B1, ANKRD54, OMD, VPS72, NPR1, FAM162B, C1QTNF7, TIMP2, SERPINE2, ITGB5, SOCS2, SFRP2, AP1M1, TNFSF9, TCEAL7, S100A11, A4GALT, SSBP3, MMP19, SHC2, FERMT2, PDZRN3, TGFBR1, ADH1B, ZDHHC1, ADCY3, GNPTG, KANK2, LAMA2, COL1A1, IGFBP4, IL17RD, MYO1B, SPTBN1, ANK2, TNFAIP2, DUSP7, LMF2, POGLUT3, SNX21, HYAL3, NRBP1, SYNM, PID1, FHL2, MT-ND4, CCDC80, FAM114A1, SERPINI1, PER3, CYB5R1, RBPMS, ASAP2, RBP1, SCRG1, CYP1B1, MMP11, TSKU, DNTTIP1, NPR2, NPHP1, CYBB, TFAP4, C17orf58, ALDH1A2, EPDR1, TUSC3, C1orf54, TCEA2, COCH, MTUS1, TBXA2R, C3orf18, LAPTM4A, ERBB3, TSPAN7, CRYL1, FAP, CLEC11A, EPHA3, CCN2, ITGBL1, FKBP9, CCL21, OLFML3, GAP43, PDLIM4, UACA, PBX3, PLEKHB1, MLC1, SMIM14, CCL3, IGFBP7, VKORC1, TMEM220, SLC35F6, CD109, LYSET, EBF1, COL12A1, SLC15A3, LYZ, UBL4A, NRP2, RGS22, AEBP1, DSEL, MPP1, MGARP, CNTN4, GPX3, FGL2, LAMB2, CPE, YIF1A, GPC3, SLC41A3, ARFIP1, HEYL, GAA, FAM234A, PDHA1, SEPTIN10, CLDN11, LATS2, APBB1, GADD45G, PBX1, IGSF8, RHOD, CNN3, C7, HTRA3, HEXB, PDZRN4, KRT4, GCSH, PTPRS, LGALS7B, OSR2, PARM1, EGR1, LARP6, ERRFI1, STRADB, CA4, DOK5, SLC27A3, PMEPA1, ASPH, SLC47A1, EFS, SNCG, CDC42BPB, KIRREL1, KIFBP, AJUBA, SYTL4, ADIRF, VIT, TPPP, FBLN1, H2AJ, ECHS1, IFT43, KRT15, PTK7, MED11, SNX1, C1QC, BCKDK, FGFBP2, PTPN6, TLN2, CSTA, INAFM1, TNS1, RAI2, MAGED2, ZFHX4, FST, FGF9, SAMD11, ARHGAP29, ENAH, RGS3, VEGFD, ISYNA1, CENPW, LGI4, GAL3ST4, BACE2, ADM, CLDN12, FABP4, SELENBP1, TMEM255A, CLCF1, CCND3, SWI5, TSPO, MANSC1, PLXDC1, LRRFIP2, RBP4, DEXI, PMP22, SPRYD3, ARPC1A, KLF10, PPP1R11, CA11, FBXO22, ADCY4, PSAP, C1S, CRY1, CCL2, HCFC1R1, XCL1, CADPS2, MCOLN3, DENND5A, DBN1, NR2F1, CHRD, MGST3, SLN, TCEAL5, AXL, PDE5A, RAB1A, SGCG, APP, GJA1, GULP1, EFHC1, IL11RA, PLEKHA1, PLAU, ASAP3, RABL2A, PAMR1, CDH11, IGFBP3, JCHAIN, CD63, CCDC8, ATN1, SCOC, HLA-DQA2, DUS3L, FHL3, F10, PRMT1, CPVL, UBE2E2, FOLR2, ACKR3, LSAMP, AOPEP, NOL3, FCGR3A, PRNP, CADM3, NAGLU, GNG11, SERTAD3, PDGFRA, GSTM4, IL17D, GSTM5, SMIM30, PALLD, ICAM1, PPIC, SFN, MEOX2, ZNF34, FEZ1, TRIM2, F13A1, MED7, TMEM14C, HEPH, SLC44A1, CREB3, ASPN, FXYD6, CPQ, POLRMT, MEIS1, ISM1, RAMP2, LIN7A, COL5A2, C3, PARD3, ZNF84, SPHK1, KCNJ8, MAGI1, RASL12, S100A13, NPW, SELENOP, PRRT2, THBS2, PALM, RHOQ, OSBPL1A, PLEKHM2, ROR2, TOM1, MFAP5, RAB32, ALDH2, ADAMTS16, PTGES, GABARAP, PERP, PAM, C3AR1, SLC10A3, SMOC2, MNDA, RERG, TSPAN6, QKI, MORN2, LRIG3, MASP1, RAMP3, PLA2G2A, TMEM45A, MS4A4A, IFRD2, IER3, NEIL2, DDAH1, IQCK, TMEM14A, CD163, PRRX2, SOD3, MAOB, TMEM59, RPL39L, DHRS4, APLP2, CLIC2, RAB11FIP5, TMT1A, PCDH9, SLC41A2, HOXB2, CPED1, PDCD1, CMBL, CD248, PTN, PIGF, NTAN1, FBN1, JAM2, TMEM44, WDR13, ADAMTS2, SLC22A17, BDH2, MSRB2, PRSS23, PTOV1, KRT6C, NT5E, COL18A1, CD200, CSTF3, PRX, NEGR1, LPCAT2, TBC1D17, TMEM184B, CPEB1, TENT5A, SVEP1, PTK2, MICA, ARHGAP21, SPIN1, TUBB6, SGCB, HECW2, SH3PXD2B, ADTRP, PDPN, S100A2, GPRC5A, TRIQK, DUSP6, APOBEC3C, SLC16A2, GNPDA2, TNFSF12, CSF1, IGDCC4, NDST1, EXOSC5, GJA4, PTGDS, TCEAL2, RHEB, AKAP12, IL13RA1, BEX5, CCL13, SCAMP4, SNRPA, LRRC17, CCN5, CTTN, HSD17B6, SERPINB6, AKR7A2, SGCD, LRP6, ZFTRAF1, HSD11B1L, CSKMT, FBLN5, LTBP3, PDLIM2, KCTD12, ABI3BP, TLCD4, PDE9A, NDUFA9, SREBF1, GNAQ, FNDC3B, PCIF1, CCL8, TPST1, CPB1, CXCL2, ZFYVE21, AK1, FIBIN, CTNNA1, ANGPTL7, PRR16, PHLDB2, QPRT, LHFPL6, TBX3, RGN, CCDC112, ASAH1, MYOF, PPP1R12B, ZBTB7B, NREP, CALU, RAB13, CLEC14A, FNDC1, COL4A2, C16orf89, KIAA0930, ING4, HOMER3, LIFR, IGF1, DENND2B, CTSB, NPM2, LRRC34, S100A14, SQOR, DCN, OXT, TCF7L2, KCNMB2, AGAP1, PRICKLE2, GIPC1, PCDH18, ID3, NRXN1, RAB34, SLC16A4, HECTD2

Column: 41467_2020_20358_MOESM9_ESM.xlsx-TC-downregulated-gene
Caption: of DEGs were detected in each cell type (Supplementary Fig. 3a and Supplementary Data **6**)  Supplementary Data 6
Genes (1317): GART, RBM26, TIPIN, PSMC3IP, PCLAF, PLCL1, HPGD, CCL4L2, PKIA, PRPF38B, VPS13A, SYAP1, FUT8, L3MBTL3, SPDYA, FGD3, TMIGD2, LMTK1, ALAS1, PPP4R3B, ANK3, MMP1, ZC3H18, GOLGA1, NRDE2, DDX10, LRRC4, MARCHF3, RFTN1, ZNF33A, P2RY10, PRP4K, RIOK1, DNAJC10, REST, AFTPH, CCDC138, HAUS3, ACIN1, FIP1L1, ADAM12, SYNJ1, HYOU1, LPIN2, AHCTF1, TLE4, SGPP2, USP15, CDCA7, RASA2, PIK3CG, ZNF107, ZNF280B, DDX46, CERT1, MED23, ZNG1B, ZBTB40, BAZ2B, ZDBF2, CXCL5, TRAPPC8, PHACTR2, PUM3, LCOR, CCAR1, CUL4B, ETS1, PREPL, CHD3, AKAP11, SLC25A16, SCYL2, PTPN11, BLTP1, SMG7, TRIM38, H2AC15, TRMT6, CMTM7, STT3B, AOAH, SPATA13, TOX, BCO2, BICD1, MYCBP2, KLRC3, RAB27A, TSTD2, UBE2Q1, ASCC3, TNKS, GADD45B, BACH2, HSDL2, ST8SIA1, TNIK, FGF22, ATF7IP, SMC1A, ZXDC, CEBPZ, PPP1R10, ESPN, G3BP2, MZB1, MATR3, TAOK1, GARIN1A, SLC38A1, NACA2, TSLIG2, RRS1, DNMT1, GRAMD1C, RSBN1, SRGAP3, TEX9, HERC5, DNAJC27, PDE7A, KTN1, FAM193A, ZNF92, ADGRE2, EML4, IFNAR1, TASOR, CA2, SIDT1, PPP1R16B, PHF20, TPSAB1, BUB1, ATG14, RBM27, SYNE2, GPRIN3, PTBP3, UBASH3B, FBXO5, PSPC1, RAD17, GK, MTMR12, PWWP2A, DHX8, RELL1, H2AC17, ZC3H7A, MKNK2, CCP110, KANSL2, RNF19A, FYTTD1, ARHGAP5, PCNX1, SETD2, SIPA1L1, SETX, ZEB1, RESF1, NEB, ZBTB24, CCT3, ANKRD36, UBA6, PDXDC1, KIDINS220, APOL6, ARL14EP, SLA, ADAM28, NOL8, LIMD1, NPIPB5, FRMD4B, TRIM37, CKAP2, ATP7A, CHI3L2, H2AC20, CREBBP, ERBIN, EZH2, SIRT1, CCSER1, UTRN, FAM184A, BCAS3, EP400, MT1F, OCIAD2, PRR4, KIF2A, KMT5C, RB1, GOLGB1, WDR37, JARID2, ZNF480, PDE1B, CSPP1, RGPD2, PHRF1, CCR4, DBF4B, CERK, NKTR, FNDC3A, RCOR1, CCDC186, CEP97, TPR, RNGTT, MGRN1, ZNF280C, MSL3, GAK, KMT2C, CNOT10, NAT10, PPM1G, TOX2, GPATCH11, NSD2, TBC1D31, IKZF2, TUT4, SORL1, CLIP1, RIOK3, MAP2K4, NBPF15, JAK1, IL24, SLC4A1AP, ICA1, SP110, PROSER1, IQGAP2, NOL9, KIF20B, GNLY, FBXW7, YLPM1, CRADD, ZNF490, SLTM, SLC60A2, BANK1, SFMBT2, RRP12, LMO7, PRKAB2, FMR1, ZNF654, HAUS2, USP48, NSMCE3, IL2RA, HEATR1, CRACDL, AIRIM, ADGRG3, CHD6, KIT, CCDC88B, TMEM131L, UGP2, CLNK, BAG3, CDK5RAP2, ZFR, SMC3, CREBRF, PPID, UTP14C, RANBP10, DDX21, LYSMD3, NTAQ1, SLC51A, PCM1, TRIM44, DBF4, TAX1BP1, SLC9A9, RBL2, RNF111, ASH1L, LEO1, GNG5B, CAPN7, YARS1, ARID4B, TAF4B, HEMGN, CD2AP, LRRC58, IL18R1, SOCS4, APBB1IP, MYBL1, TRMT13, QSOX2, PKN2, CDC14A, TESC, RGS18, FNBP4, HSPD1, ASXL2, MRE11, MIGA1, ZNF644, CEP162, CDC5L, INTS6, EFCAB14, CSNK1G2, ZNF217, VPS13D, RBM38, RRAD, IKZF3, DIS3, RPRD2, ICE2, NBEAL1, IFT80, BMP2K, CACYBP, NKRF, CUL9, TMEM171, PNPT1, RSF1, SMARCA5, GPAT2, RASGRP1, JOSD1, ILF3, SPP1, SLC39A10, CFAP210, CASP3, SYNRG, PIK3AP1, APPL1, ZUP1, NAP1L4, COTL1, PHEX, BMS1, HIPK2, IL7R, HIF1A, GCC1, CSK, KRT81, SFMBT1, DCP2, LSG1, BIRC6, AGGF1, KLHL5, TNIP3, FHIP2A, ARHGAP25, PDE3B, NLE1, CEP170, ST3GAL1, ALG8, NSD3, GTF2A1, ARIH2, NBPF12, CDK13, YTHDC1, RPS6KB1, SMAP2, SLAIN2, SPRING1, ERAP2, EIF2AK4, RANBP6, HSPA1B, NFATC2IP, MTIF2, OPA3, RBAK, PURB, RASSF2, PILRB, NUCLEOLIN, TXLNA, LIG1, CMTM8, IWS1, AP1G1, UBR1, KLHL18, C1QTNF6, MBNL1, HSPA4, CPA3, ZBED4, ZNF281, SMC6, HERC6, CTSG, ASXL1, AKAP5, THADA, CD79A, CSGALNACT1, VAV3, POP1, IL1R2, ZNF101, LAX1, DGKD, STAG2, XRN1, AASDH, CENPE, PIK3C3, SLC4A10, RNMT, NUSAP1, KCNA3, EID2, GIMAP8, ECPAS, RAP1GDS1, TCEANC2, DOCK2, RBM34, SFI1, ANKRD37, NRDC, SLC30A1, BRCA2, PMS2, RAD18, FCRL5, INO80D, ODF2L, HAPLN3, BRD1, EHMT1, SRRM2, PDCD7, SRPK1, AGO2, ZNF445, PHF20L1, FAM111A, CKAP5, C8orf76, PPP4R3A, DNAJA1, ANKRD26, ZNF410, ZNF267, DOCK10, MAPK8, STAT1, RALGPS2, UBR5, DENND4A, HCLS1, IFNAR2, GOLGA4, TBC1D15, NPPC, TNFRSF25, CRCP, TRAPPC9, STAG1, SCAF11, ITK, SP140, MCM6, EIF4G3, F5, ATP8A1, PRKCQ, PRORP, PRKACB, CGAS, TET2, ITCH, BACH1, CUL3, ERO1B, GMCL1, RNF213, GMNN, NPIPB4, STYX, ABCC1, DHX40, BATF, TAF15, AQR, DNM1L, FLAD1, AP1S3, NOM1, METTL3, BDP1, NCAPD2, RLF, BLTP3B, ZNF91, ADK, PSME4, PALB2, KIR3DL2, CHM, CCSER2, TCP11L2, ELMO1, ITPRIP, KIAA0319L, BAZ1A, DLG3, ATM, GPATCH2L, PDIK1L, RBBP8, GIGYF2, MACF1, ADAT2, RB1CC1, PDE6G, XPO1, SF3B1, REL, PACS1, KDM2A, UPF3B, DHX9, PTPRC, UVRAG, ZNF708, MAP3K2, IL5RA, N4BP1, OSBPL8, TRIM14, JMY, SMARCC1, CHD1, CAMK4, VPS36, EPHA1, CHD8, VPS13B, NCOA3, USP34, UPB1, AGFG1, IRAK2, RBM41, CNTRL, RTKN2, IKBKB, WRN, FAM13B, MTREX, CEP135, NSUN4, BARD1, ITSN2, MGA, ZNG1E, NUFIP2, TMEM154, SKIL, H4C16, RBM33, TNKS2, RMI1, ANKIB1, HERC1, OPN3, HSPA1A, RSRC2, TRPM7, H4C5, CCDC66, KRT86, PTPN1, SMC5, TNIP2, HEXD, RPGR, HELLS, UTP25, RPS17, ANKRD11, SACS, VPS13C, CH25H, KIR2DL2, PHKB, ZC3H13, LRPPRC, OLA1, DOP1A, CFAP97, IBTK, APOL1, NIBAN1, DNAJB1, KLF3, SH2D1A, PRRC2C, PRKX, DYNC2I1, EMB, NCBP3, ZNF638, GXYLT1, DIP2A, SEC16A, USP8, CDK11B, PITPNB, EPB41, TSHZ2, GIMAP7, KAT6A, SMN1, TRIM26, ZNF770, ITGAL, KIAA0586, MDN1, WARS1, HUWE1, VCPIP1, SRSF10, STK38L, HSPE1, METTL16, IGHMBP2, NUP50, TBC1D32, KDM3A, PLXNC1, RNF216, DNAJC11, MEF2C, H1-1, SOST, SAMHD1, NCOA7, PABPC3, CD2, LIMS1, SAMD3, ADAT3, TIGIT, TPP2, CRTC3, MSH2, PTP4A3, MYSM1, ZBTB38, CLINT1, SLC30A9, SERPINB3, USP37, LCP2, IER5, SYNJ2, GBP4, RFC1, TRAPPC10, PPP4R2, PEX1, ZNF492, CCDC141, USP47, CEP350, HSPH1, PPP6R2, KIR2DL4, CDKAL1, TAF1B, ANKRD18A, SCAPER, CCDC146, TFPI2, TOP2B, ICE1, KDM5A, DPP8, UBE2K, SAFB2, COG3, BPTF, BOD1L1, GPHRA, FOXP3, TLR10, KIAA0040, ZNF207, TOPBP1, IRAK4, MYO5A, AKAP17A, CWC22, DERL3, EPRS1, ATAD5, SBNO2, DDX60L, ZBED6, KAT6B, ZCCHC3, ACAP2, MAB21L3, NAA25, DZIP3, EREG, MME, CSNK1G3, CXCL6, CD38, ZNF675, MED13, CEP295, PGAM2, LRRC45, GALNT7, CTLA4, MALT1, DMPK, RAPGEF6, DNAJA4, LDLR, NOP58, ANAPC4, TCOF1, USP10, AK9, PRRC2B, NBAS, MIS18BP1, IFIH1, ZNF37A, PDE4B, RABEP1, RPSA2, RALGAPA2, ATRX, MYO9B, IL33R, FANK1, STAM, PTAR1, HIP1R, WDR43, SHPRH, LTN1, PASK, ABLIM1, MCM9, MFHAS1, DAPP1, ZBTB1, FYB1, SELL, REXO1, FAM107B, MAP3K5, CEP192, MARCHF7, PMAIP1, PARP14, ARHGEF6, AFG2A, SMARCD1, FCRL3, IMMT, ATAD2B, MT1E, CYLD, GLYR1, FAM76B, MBD2, NEK10, TOP2A, OTUD5, PUS7L, FSD1L, BCL2L11, PODXL2, GON4L, WDR70, TP53INP1, DTHD1, CHD4, ZNF292, SNX6, GPBP1, CEP290, NCF1, CEMIP2, MTR, PDE4D, DELE1, JAK3, ZNF90, MSH3, PRKAR2A, DDX52, STRBP, TRIM23, PYHIN1, STK26, ARHGAP9, DDI2, KRIT1, RELCH, DEDD2, LGALS9B, TUT7, NASP, TIAM1, SIK3, CEP78, AKAP13, UBN2, KLHL24, ATXN7L3B, CTCF, CCDC117, HDC, BRD7, NEK1, ZNF35, GSK3B, SOS1, ASPM, HEATR6, TP53BP2, WDR7, LY86, EXOC2, ATAD2, CENPF, CHD2, KIF3C, IRAG2, FKBP5, LAT2, ASB7, TGFBRAP1, MASTL, PDCD4, MARF1, POLR2B, PIK3R1, SERPINB4, CPSF3, SFPQ, HELB, AGPAT5, NIPBL, ARAP2, ATF7IP2, MIA3, GPCPD1, TIFA, KRAS, RALGAPA1, NIN, DTX3L, PATL1, PIF1, EPC1, SESN3, SEC14L1, CD22, HEATR5B, HPS5, ERMN, PDZD8, RBM19, ZNF800, LARP4, CCDC7, HNRNPA1L2, UHRF2, ACSL4, ZFAND2A, KLRC2, SARDH, ZNRF1, TCERG1, EIF2S3B, ODC1, EIF3A, UBR2, ZNF845, GBP2, FAM167A, SLC16A7, PI4KA, CCSAP, TET1, TBCD, SMC4, ZMYM6, MLKL, ITGA4, ARGLU1, ZC3H8, GCSAML, PKP4, AIM2, PDE10A, RCC2, RTTN, NXPH4, ETV6, AGL, REV3L, TRIM54, R3HDM1, HTT, PHYKPL, TARS1, KPNA3, ZCCHC8, WFDC2, KIF13B, DDX39B, GAPVD1, BRI3BP, SMNDC1, ENOSF1, UPP1, TAF2, SENP1, MTX3, SHLD2, ELF1, ZDHHC20, STIM2, ORC2, IRX2, CHAC2, SGMS1, SFXN1, TEP1, ABHD3, SHOC2, CEP85L, MAK16, IFI16, DDX60, BICDL1, PNPLA8, MSI2, ADIPOR2, GRAMD4, KLF2, APAF1, CLCN3, SLC35E1, TMED8, ATP11B, CDK12, RBM28, TRAF5, PRR14L, PPP6R1, EFR3A, PTPN13, NPIPB11, DNTTIP2, U2SURP, IPCEF1, HELZ, GLCCI1, RANBP2, PAXBP1, ITPR2, SENP7, ATP5MGL, GRAMD1B, TLK1, CWF19L2, SMC2, PLEKHA2, ABCE1, PNMA3, PAK2, KRABD4, DNM2, POLK, ZNF407, GTPBP6, NRGN, SOS2, MPHOSPH9, PDCD6IP, MSL2, H1-4, LARS1, CCDC6, CEP128, SIN3B, PPIP5K2, ZFC3H1, CUL5, WNK1, SHMT2, SYCP2, CCR6, THEMIS2, TAOK3, DOK3, LRBA, UBOX5, ACTR3C, ELL2, BLM, BCLAF1, CHUK, CXCL13, NPAT, KCNK17, SYK, ZMYM4, XRN2, TRIP11, THUMPD3, SPTY2D1, OPA1, FBXO32, BTN3A1, MT-ND6, CENPC, KDM7A, CHD7, WAPL, BAG5, RAD50, MRPS25, TMPO, TTC7A, SAMD9L, TNFRSF9, EML3, PATJ, KIAA0232, HIVEP1, VIRMA, CCDC9, TMEM156, ACBD5, CCDC137, TAF4, MXD4, PRKDC, PARP4, CDC27, UBE3A, CRNKL1, TRIP12, SQLE, ATOSA, BORCS5, NCOA2, ENTPD4, HAUS6, SMG1, INPP4B, SLFN13, DUSP4, ALS2, BAZ1B, MGAT5, NBN, MAP3K4, CHORDC1, FRYL, RNF20, CKS2, ARB2A, AFF1, RANGAP1, NCBP1, ARFGEF1, TRAF3, OTULIN, AP3B1, DIPK2A, MED14, ATR, AGTPBP1, STX17, TFCP2, CNOT6L, DNAAF1, MCOLN2, TTC14, MAN1A2, AKAP8L, ABCB1, RABGAP1L, RGPD1, PWWP2B, NBPF10, TTC4, DIAPH1, ELK3, CCDC88C, H1-3, CENPK, MRPL1, N4BP2, MRPS31, LNPEP, ZNF782, PLAGL2, LMNB1, NOP14, RSRP1, HPCAL4, OXSR1, APC, POLB, CASP8, AREG, UBN1, NAA16, SIK1, USP16, THAP12, EDRF1, TMF1, URI1, PRC1, HERC2, STAU1, USP1, DPP9, KLHL6, RPAP2, KIF23, UBE2V1, SH3TC1, PDZK1IP1, ZNF326, IL23R, YTHDC2, RPS6KA3, BTAF1, NEDD4, PARN, RYBP, WRNIP1, AFG3L2, FAM124B, TTN, TNFRSF10D, ZNF41, SMARCAD1, RALGAPB, PMM2, LPIN1, UBE2S, USP9X, ATP2B1, ANKRD13A, BTN3A2, CCDC144A, SSH2, HSPA6, SLC4A7, UTP20, CNST, TMEM131, PAG1, RMI2, TRAK2, SUZ12, NUP214, DNAJB14, NSD1, TNFSF8, ZSWIM1, VPS54, MS4A1, RAB11FIP1, ANKRD36C, USF3, CDK11A, SMCHD1, PHF14, SKIC3, C21orf91, PCF11, INO80, TRANK1, ABTB3, GRIPAP1, MKI67, CD84, MTOR, WASHC2C, PRDM2, TFRC, CEP120, HMGXB3, CEP152, BTK, CCNK, DNASE1L3, LUZP1, GGT1, CDKN3, DIAPH3, EOMES, AKAP9, PVALB, SAMD9, RBM25, PRPF4, PARP1, USP28, SPEN, CCDC93, EXOC5, TBC1D4, BCL11B, MLLT3, IRF4, ARC, FERRY3, EPSTI1, RBL1, ATP9B, NLRC5, PHF3, DDHD1, USP3, EPHA4, MMP3, MORC3, KDM6A, DUSP16, DMTF1, ZBTB11, GSPT1, TMEM254, PHF6, MTMR6, RIF1, PAFAH1B1, PBRM1, CHDH, RNPC3, PRPF8, EGLN1, LCP1, G2E3, MT1X, MCM4, APOLD1, ZNF724, METTL8, CPSF2, FOXN2, SLFN5, JMJD1C, MBP, HSP90AA1, ANAPC1, OPRM1, AP3M2, PCNT, LEMD3, RAD21, GCC2, NAA40, ESCO1, EPC2, AGPS, NOC3L, SEMA6B, ZNF484, MAN2A1, GBP5, MT1G, YME1L1, ARFGEF2, SNRNP25, PLEKHM1, CD46, RNF125, MSH6, DOCK8, SLF1, RNF103, TMEM86B

Column: 41467_2020_20358_MOESM9_ESM.xlsx-BC-upregulated-gene
Caption: of DEGs were detected in each cell type (Supplementary Fig. 3a and Supplementary Data **6**)  Supplementary Data 6
Genes (538): EGR1, MFGE8, AEBP1, TM4SF1, ISG15, ZFYVE19, SMIM20, MYL9, CDC42SE1, CNN1, SLC16A11, GPR18, MXI1, CEBPD, TSPAN3, COA4, PPP1R16A, ANXA2, CD63, DHRS3, VAMP2, TMED2, CREB3, NXPH4, PAM, FKBP9, SDCBP, PDLIM3, MOXD1, EFEMP2, P2RY8, FOS, RHOB, TMEM98, PIGT, MEAF6, PRRX1, COL1A1, FAM162A, PLEKHA5, VMAC, CYBRD1, IRF2BPL, IFTAP, SPARC, SAR1A, ARMH1, DUS2, DCN, FBLN2, BTG2, RNH1, CD276, SFRP2, CTSF, ID3, RHNO1, INSIG1, MMP23B, CALD1, TFPI, TUBB2A, MSX1, VKORC1, METTL8, C1QTNF3, UTS2, TLE5, SELENOK, SRPX, PCED1B, YBX3, SCARB2, ANGPTL4, MATN2, CTNNB1, DSTN, SOCS3, NCKAP1, COXFA4L2, CCSAP, VAT1, CDKN2D, RCAN2, TSPAN4, SELENOM, GADD45G, SFRP1, CCL22, IGFBP6, UBALD2, HLA-DQA2, HTRA1, LAPTM4A, ACP5, HNMT, COL5A2, TMEM140, TIMP3, PMP22, NDUFV2, AKAP12, GMEB2, TCEAL7, UQCC2, AMFR, RRP7A, ZNRD2, PHACTR1, LTBP2, LAMB2, COL6A3, DES, CCN2, KLHL21, HIGD1B, DUSP2, RBFOX2, AXL, KRT19, KLF4, SFRP4, ABCG1, CXCL8, CLU, SLC40A1, TGFB1I1, ETFRF1, MMP2, ZFP36L1, SYNGR1, EPHX1, IGFBP7, PEX39, MFAP5, EMP1, DDAH2, PLXDC1, ITM2C, CCL21, WNT16, IFITM3, VPREB3, FOXP1, COMP, RAMP1, TCEAL9, TCEAL4, SPON2, NR2F1, SH2D2A, ST6GALNAC4, ACTG2, IGFBP5, CAVIN1, ABCA1, SLIT2, FBLN1, TBC1D25, SELENOP, TNF, PGRMC1, ECM2, DDR2, FBN1, FIBIN, ANXA4, EFEMP1, SERPINB9, PSAP, VSIR, UCHL1, HCFC1R1, HES4, OSR2, IL15RA, CXCL12, B3GNT7, COL18A1, PNKD, TIMP1, FLT3LG, BNIP2, ICAM1, THY1, CPQ, APOC1, APOD, H3-3B, C1orf56, TCEA3, SGCE, ABHD14A, BLOC1S4, F10, WBP2, MGP, C3, TNXB, UMAD1, CTHRC1, AMDHD2, RNASE1, RAMP2, PEF1, LGALS3BP, FGF7, SPSB1, LGALS1, CCL3, BGN, MYADM, GTF2B, ISLR, GSTP1, CSRP1, FRZB, S100A10, MAP1LC3A, S100A11, CD81, ZNF775, LARP6, CLEC2D, SAT2, RCN3, KRT14, CCL4, CCN1, NDFIP1, CSNK2B, SPIB, PDGFRL, ARMCX1, FAM3C, NDN, A2M, CD70, TSTD1, TPPP3, JUNB, ATP6V1E1, DPT, PET100, CRYAB, DUSP10, CD9, UBE2D1, G0S2, GAS6, NELFA, OLFML1, CNFN, KANK2, ASAH1, SQSTM1, ANK2, GSN, S100A13, COL14A1, TCF21, ADAM33, ABI3BP, SERPINE2, CPE, GABARAP, RAB13, ELN, FHL1, LRIG3, CKB, CTSL, NFIX, CMTM3, STMN3, IGFBP2, STOM, HBB, FGR, NDUFAF3, SPARCL1, COL16A1, NUPR1, ACTA2, CENPM, DKK3, PLAC9, GPR183, TNC, EIF4A3, DHRS4, DPYSL3, MGST3, GNG11, TENT5C, ZBTB32, ACOT2, RGS3, VIT, NBL1, FAM241A, MT1A, FSTL1, ENAH, UBE2D4, ASPN, CD200, RHEB, ITM2B, PTN, FGF9, CMC2, GPX3, TMOD1, AQP1, EDIL3, COQ8B, ALDH3A2, EBI3, ADH1B, COL1A2, CREB5, CYGB, TAGLN, FCGRT, TIMP2, BEX3, NR2F2, MANF, GREM1, EMP3, TPM1, LTBP1, BOC, SLC3A2, NNMT, TPM2, RHOC, EMP2, CD2BP2, ITGB5, KLHL36, LHFPL6, LY9, CNN3, ADAMTS1, MLLT11, LTBP4, ADGRA2, CCDC80, KLK1, CYSTM1, MITF, PPIC, ECM1, PLPP3, IGFBP3, IL21R, PBX1, BLVRB, TMT1A, IGFBP4, FABP4, APOE, PAFAH1B2, SPRY1, SOD3, SMDT1, PLXDC2, PRSS23, TTC32, EIF4E, FOXO1, PCDH9, GSTM3, CAPZA2, C1S, LONP1, PCOLCE, UCP2, ZNF672, DBN1, CTSK, CXCL3, MICA, MMP14, ERAP1, GLT8D2, HBP1, CST3, PDLIM4, PODN, SLC2A14, COX7A1, NDRG2, DYM, CCR7, SDC2, ABT1, CRABP2, ROGDI, SPATS2L, OMD, NDUFC1, FBLN5, C1orf21, NOP10, IRF8, KLF2, OLFML3, EGFL7, SNX8, PIM3, CFH, KDM4B, LRP1, METTL21A, RGS5, REXO2, CERCAM, IER2, CILP, SLAMF1, SERPING1, SVEP1, COL6A2, NOC4L, RASGEF1B, ESD, DIRAS3, MYC, CDKN1A, NRP2, ERCC1, CCN5, CFD, CLEC2B, MGST1, MMP11, HCCS, PCP4, TMEM176B, CAV1, GEM, TCEAL8, ABCA8, ZNF274, RPS26, MXRA8, HBA2, C16orf54, LRP6, MAF, RARRES2, PLD3, MT2A, FN1, HES1, MID1IP1, MDK, PDK4, POSTN, PRPSAP2, AKR1C1, CLEC11A, RBP1, OSTF1, PPP1R14A, BEX4, PLTP, NEU1, OGN, CD72, C1R, S100A4, TNFRSF1A, PI16, DDIT3, OSER1, SPATA20, ZFP36, IL10RB, MRPL57, EIF5AL1, LGALS3, ANGPTL2, GPNMB, DAD1, COL6A1, PKHD1L1, CSRNP1, SNAI2, LUM, NXT1, CNPY4, TMEM106B, PLS3, SEMA7A, CREB3L1, SCAND1, CCL2, DCTPP1, NFIA, JAM2, CSTB, MFAP4, S100A6, ANXA1, LPAR5, CXCL14, MYLIP, PCOLCE2, PRMT6, LCN8, TSC22D1, CIMAP1B, C7, GNG12, BOLA2B, ARF6, SERPINF1, ALDH1A1, H3-5, ADIRF, GBP2, CNOT12, CD59, CAT, LY6E, CAVIN3, ZNF571, ATF3, PRELP, GSTM5, TNFAIP6, TCL1A, SIRAL2, YWHAH
